Paper: PMC9190080
Gene lists read by software from the paper's tables and supplementary files (Rummagene). Names were converted to human gene symbols, whatever the organism studied; row order is not kept.

Column: 12864_2022_8672_MOESM4_ESM.xlsx-gene_id-Unnamed_1
Caption: GWAS. After the Hardy-Weinberg test (Fisher’s exact test, P-value > 10− 10) in PLINK, 1**4**  Additional file 4: Table S3. The list of genes within the major association signal on chromosome 13
Genes (249): NFS1, RTEL1, ZNF512B, KCNQ2, TM9SF4, FAM110A, C20orf202, BPIFB1, DNAJC5, CDH26, PHACTR3, VAPB, GSS, LAMA5, VSTM2L, BIRC7, TCEA2, ACTL10, MROH8, GMEB2, SRC, ATP5F1E, TTLL9, SCRT2, PHF20, OGFR, DNMT3B, SNPH, L3MBTL1, UCKL1, COL9A3, ASXL1, HM13, NDRG3, MAFB, SOX12, CTSZ, REM1, CPNE1, TAF4, AHCY, EFCAB8, HCK, EPB41L1, PXMP4, TPD52L2, SACK1C, SGK2, NOL4L, PPDPF, PLAGL2, ID1, STMN3, TTI1, OPRL1, CASS4, NPBWR2, CTCFL, BPIFB4, IFT52, ANGPT4, RGS19, MMP24, TP53INP2, NRSN2, STX16, TGM2, BCL2L1, DIDO1, GATA5, RPRD1B, SAMHD1, PSMF1, DEFB129, CHRNA4, C20orf96, RSPO4, BPIFB2, ACSS2, ARFRP1, TRIB3, LBP, RTF2, FNDC11, HRH3, BPIFA1, PCMTD2, DEFB116, SUN5, PPP1R3D, ABHD16B, ERGIC3, SPO11, SPAG4, GNAS, PTK6, GTSF1L, DEFB126, ASIP, SS18L1, TGIF2, COMMD7, SLCO4A1, TPX2, DEFB121, PRELID3B, RBCK1, RALY, CNBD2, CHMP4B, SOX18, CEP250, GID8, CBFA2T2, GCNT7, BPIFB3, FAM217B, LPIN3, RBM38, SACK1D, TCFL5, TMEM74B, RAE1, SRMS, EMILIN3, ZGPAT, SIRPB2, TOX2, RPS21, NELFCD, MAP1LC3A, BMP7, MYLK2, ZHX3, MYBL2, NTSR1, SYCP2, CIMIP1, RPN2, MTG2, CTNNBL1, SRXN1, PCK1, DYNLRB1, ADIG, ITCH, ZBTB46, SLC52A3, EIF2S2, UQCC1, RBM12, PMEPA1, FOXS1, NECAB3, TLDC2, NPEPL1, EEF1A2, DUSP15, SLC2A4RG, SRSF6, DSN1, TUBB1, PROCR, BHLHE23, DEFB124, GINS1, GHRH, MIMS2, LSM14B, LKAAEAR1, MYL9, EDEM2, ZCCHC3, RAD21L1, MAPRE1, NSFL1C, PLCG1, XKR7, COL20A1, MRGBP, MANBAL, JPH2, RBM39, PDRG1, TFAP2C, CSNK2A1, YTHDF1, SDCBP2, NCOA6, BPIFA3, ACTR5, KIF3B, EIF6, PRPF6, MYH7B, ROMO1, GDF5, ZNF831, RBBP8NL, SLC17A9, ZNF341, TBC1D20, SLC32A1, TNFRSF6B, DEFB125, ARFGAP1, CCM2L, CSTF1, TOP1, PIGU, GGT7, E2F1, CDH4, BPIFB6, CABLES2, RALGAPB, MYT1, SCAND1, NNAT, SAMD10, APCDD1L, ZBP1, POFUT1, SLA2, AURKA, PSMA7, CHD6, RBL1, ADRM1, AAR2, DEFB127, DEFB119, DLGAP4, OSBPL2, DHX35, SNTA1, TCF15, DEFB132, CDK5RAP1, KIAA1755, BPIFA2, BLCAP, EDN3, MTCL2, PTPRT, TRPC4AP, PPP1R16B, BPI, RAB22A
